Gene lists read by software from the paper's tables and supplementary files (Rummagene). Names were converted to human gene symbols, whatever the organism studied; row order is not kept.

Genes (8): ICOS IL2RB CD86 CSF2RB BCL2L14 LILRA4 TGFB1 PRF1
Column: v1.xml-Table_2-Unnamed_4

Paper: PMC3487592
